Paper: PMC7224341
Gene lists read by software from the paper's tables and supplementary files (Rummagene). Names were converted to human gene symbols, whatever the organism studied; row order is not kept.

Column: v1.xml-Table_1-Gene_name
Genes (7): ADK, AK1, ALPL, BST1, CD38, NT5E, PNP
